Paper: PMC9203382
Source: Rummagene, which extracts columns of genes from supplementary tables. Genes are given as human symbols even where the study used another organism, and not in the table's order.

Column: 784_2022_4413_MOESM1_ESM.xlsx-Supplement_Table_3-Supplement_Table_3_Filtered_out_16_variants_in_segregation_analysis
Caption: exclude the variants annotated as LOW & MODIFIER impact in SnpEff [27] (Supplement Table **1**)  Supplementary file1 (XLSX 17 KB)
Genes (15): ACTN3 ARSF EGFL6 HCCS MSL3 MYH7B PRKAA2 SART3 SCGB1A1 SH2B3 SHROOM2 SPINK1 SPINK5 SPRN USP24
